Paper: PMC2675054
Source: Rummagene, which extracts columns of genes from supplementary tables. Genes are given as human symbols even where the study used another organism, and not in the table's order.

Column: pone.0005472.s005.doc-0-Gene_symbol
Caption: Only 18 of those arose from comparisons between other populations than Italy or Finland (**Table S4**)  Top eighteen genetically most variable loci from the pair-wise cohort association analysis. The locus was described by at least two SNPs and was present in at least two pair-wise cohort analyses.(0.06 MB DOC)  Click here for additional data file
Genes (15): ARHGAP15 COX11 CXCR4 DARS1 FLRT2 GLI3 IFI44 MCTP2 MUC4 OCA2 R3HDM1 RAB3GAP1 RFX6 TLR1 ZNF618

Column: pone.0005472.s004.doc-0-Gene_symbol
Caption: most variable SNPs presented as default output of the EIGENSOFT analysis are listed on **Table S3**  Most variable SNPs in the PC analysis.(0.07 MB DOC)  Click here for additional data file
Genes (17): COL27A1 EIF2AK4 ERI1 FGFR3 FSTL4 GPR158 MYO1E MYRFL NIPAL2 NTS OCA2 SLC7A1 SLC9A9 SLITRK5 UBD ZAP70 ZNF618
